Paper: PMC10034127 (part 19 of 19)
Gene lists read by software from the paper's tables and supplementary files (Rummagene). Names were converted to human gene symbols, whatever the organism studied; row order is not kept.

Column: mmc27.xlsx-Sheet1-Unnamed_8
Caption: in pathways related to RNA splicing, mRNA processing, and cellular protein localization (Figure S5, **Table S26**)  Table S26. List of proteins significantly altered in abundance in response to non-targeting inhibitor and miR-542-3p inhibitor, related to Figure 12Final column lists proteins solely altered by miR-542-3p inhibitor once off target effects are removed (p<0.05), n = 3
Genes (1031): AARSD1, AASDHPPT, ABCB11, ABCC4, ABCF1, ABHD14B, ABHD17A, ACAD10, ACBD5, ACIN1, ACSL1, ACTB, ACTN1, ACTN4, ACTR2, ACTR5, ADO, ADPGK, AFF1, AFG2B, AGO1, AGO2, AGRN, AHCTF1, AHNAK, AHSA1, AIFM2, AIP, AK2, AKAP12, AKAP17A, AKAP8, AKAP9, AKR1A1, ALDH1L2, ALDH3A1, ALDH3A2, ALKBH1, ALKBH7, AMER1, AMPD2, ANAPC16, ANK3, ANKRD22, ANKRD49, ANKRD54, ANLN, ANP32B, ANXA11, ANXA2, ANXA3, AP3B1, AP3D1, AP3S1, AP4S1, AP5B1, AP5Z1, APEH, APLP2, APOBEC3B, APPL1, ARGLU1, ARHGAP1, ARHGAP18, ARHGAP29, ARHGEF16, ARHGEF2, ARID2, ARL15, ARL3, ARL6IP4, ARMC6, ARMC9, ARPIN-AP3S2, ASAP2, ASCC3, ASPM, ASRGL1, ATAD1, ATAD3B, ATIC, ATL2, ATOX1, ATP5MG, ATP6V1B2, ATP6V1C1, ATP6V1E1, ATP6V1F, ATP6V1H, AVEN, B3GNT2, BAG6, BCAP31, BCKDK, BCL2L12, BCL2L13, BCLAF1, BCS1L, BIRC5, BLOC1S2, BLVRA, BMS1, BNIP1, BPIFB1, BRD10, BRD7, BTF3L4, BUB1B, C1orf52, C2CD5, C2orf15, C5orf22, C6orf132, CA2, CAB39, CACUL1, CACYBP, CAD, CALD1, CAMKK1, CAMLG, CAP2, CAPNS1, CARD19, CASC3, CASP2, CBR3, CBX4, CBX8, CC2D1A, CCDC134, CCDC137, CCDC174, CCDC47, CCDC51, CCDC88A, CCNA2, CCNB2, CCNL2, CCT4, CCT5, CCT6A, CD63, CD9, CDC42, CDC42BPB, CDC5L, CDCA3, CDIN1, CDK1, CDK11B, CDK12, CDK9, CELF1, CEP131, CEP55, CEP57, CEP85, CEPT1, CERK, CERS1, CETN2, CGN, CHCHD2, CHEK2, CHERP, CHMP1A, CHMP1B, CHMP2B, CHMP7, CHRAC1, CHST14, CHTOP, CIAO2B, CISD1, CISD2, CKAP4, CLIC1, CLIC6, CLNS1A, CLPB, CLTC, CLUH, CNDP2, CNEP1R1, CNIH4, CNN3, CNOT1, COBLL1, COG3, COG8, COL1A1, COL4A1, COMMD8, COMMD9, COPB2, COPS3, COPS4, COPS6, CORO1C, COTL1, CPSF1, CPSF2, CPSF4, CPSF6, CPSF7, CRELD1, CRYZ, CS, CSE1L, CSNK1G1, CSNK2A1, CSTB, CTCF, CTDSPL2, CTNNA1, CTNNAL1, CTNNBL1, CUEDC2, CUL3, CUL4A, CWC22, CYB5R1, CYGB, CYP2U1, DAG1, DCAF7, DCP1A, DCTN1, DCTN2, DDA1, DDX23, DDX46, DEF6, DESI1, DGAT1, DGCR8, DHRS1, DHRS13, DHRS7, DHTKD1, DHX38, DHX8, DIAPH3, DICER1, DLG5, DMTN, DNAJA3, DNAJC5, DNAJC7, DNAL1, DNALI1, DNM2, DNPEP, DOCK7, DOCK9, DOK7, DOLPP1, DPH1, DPH5, DPY19L1, DPYSL4, DSCC1, DSG1, DTWD2, DTYMK, DUT, DVL3, E2F4, EAF1, ECH1, ECHDC1, ECPAS, EGLN1, EHMT1, EIF3A, EIF3G, EIF4G1, EIF5A2, EIF5B, EIF6, ELMO3, ELMOD2, ELP2, EML2, ENDOD1, ENGASE, ENOSF1, ENY2, EPB41, EPB41L4B, EPHB2, EPHX4, EPRS1, EPS8L2, ERAP1, ERCC3, ERLIN1, ERLIN2, ERO1A, ERP44, ESD, ESRP1, ESRP2, ESS2, ESYT1, ETAA1, ETV6, EXOC8, FADS2, FAHD2A, FAM114A1, FAM120A, FAM193A, FAM50A, FAM76B, FARSB, FAU, FBN2, FBXW4, FH, FHIP2B, FIP1L1, FLYWCH2, FNTA, FOXM1, FRMD8, FTSJ3, FXYD6, FYTTD1, G3BP2, GABARAPL2, GABPA, GALNT2, GART, GBA2, GCC2, GCFC2, GCN1, GCNT1, GID8, GINS1, GINS3, GIT2, GLOD4, GLT8D2, GMNN, GMPPA, GNA11, GNAI2, GNAQ, GNB1, GNB1L, GNPAT, GOLGA4, GOLGA7, GOLGA8O, GOSR1, GPATCH1, GPD1L, GPHN, GPN1, GPRC5C, GPT2, GRB2, GRHPR, GRK6, GSTO1, GSTT2B, GTF2E1, GTF3C1, GTF3C3, GTPBP1, GULP1, GYS1, H2AX, HACL1, HACL2, HAGH, HAT1, HCCS, HDAC10, HEATR1, HEATR6, HEBP1, HELB, HELLS, HERC2, HGD, HIKESHI, HINT1, HINT3, HK2, HLTF, HNRNPM, HNRNPU, HOOK2, HOXB7, HPCAL1, HSD17B10, HSP90AB1, HSPA2, HSPA8, HSPB1, HSPH1, HTATIP2, HYCC2, HYOU1, HYPK, IAH1, ICE2, ICOSLG, IDE, IDH3A, IFRD1, IFT140, IFT56, IGBP1, IGF2BP2, IGF2BP3, IGHMBP2, IKBKB, ILK, INCENP, INIP, INTS13, IPO13, IPO8, IQGAP1, IQGAP2, IRAK4, IRF2BPL, IRGQ, ISYNA1, ITPKA, JPT1, KANK1, KANSL1, KAT7, KCTD10, KIAA0753, KIAA1143, KIAA1217, KIAA2013, KIF23, KIF2C, KLC2, KLC3, KMT2E, KNL1, KPNA1, KPNA2, KRABD3, KXD1, LACTB, LACTB2, LAMB2, LAMB3, LAMTOR5, LAPTM4A, LARP1, LARP7, LARS1, LCP1, LDLR, LENG8, LETM1, LGALS3, LIAS, LIMCH1, LIPA, LMAN2L, LMNA, LMNB1, LMNB2, LRATD2, LRPPRC, LRRC59, LRWD1, LSM5, LSS, LTA4H, LTBP4, LYPLA2, LYSMD2, MACROH2A1, MAGOHB, MAGT1, MAP1LC3B, MAP3K1, MAP4K4, MAP7D2, MAPK1, MAPK7, MAPRE1, MAT2A, MCCC1, MCL1, MCM6, MDH1, MED15, MED25, MEN1, MEPCE, METAP1D, METTL1, METTL26, METTL2B, MFAP1, MIER3, MIS12, MKI67, MKNK1, MPI, MPRIP, MRFAP1, MRPL15, MRPL19, MRPL23, MRPS11, MRPS18A, MRPS18B, MRPS18C, MRPS23, MRPS5, MRRF, MSL1, MSX1, MT-ND6, MTAP, MTERF3, MTHFD1, MTHFD1L, MTHFS, MTOR, MVB12A, MVD, MYG1, MYL6B, MYO5A, MYO5C, MYOF, NAA10, NAA15, NAA20, NAA50, NAE1, NAMPT, NAPB, NAPG, NARF, NAXE, NCEH1, NCK1, NCK2, NDUFA13, NDUFA8, NDUFA9, NDUFAF1, NDUFAF2, NDUFAF3, NDUFS6, NECAP1, NECTIN2, NELFA, NEURL4, NFATC2IP, NFIC, NHERF2, NHP2, NIBAN1, NIFK, NIPBL, NIT1, NKAP, NKTR, NME1-NME2, NONO, NOP2, NOP9, NOPCHAP1, NPLOC4, NR2C2AP, NR2F6, NRAS, NRDC, NSD3, NSDHL, NSRP1, NT5DC1, NT5DC2, NT5DC3, NUDC, NUDT16, NUDT21, NUDT5, NUF2, NUMA1, NUP54, NXF1, OBI1, OBSL1, OCRL, ODC1, OFD1, OGDH, OGFOD1, OSBPL9, OTUD5, P3H4, PABPN1, PAFAH1B2, PAIP2, PAK2, PALLD, PAN2, PAN3, PAPOLA, PAPOLG, PAPSS2, PARP1, PATJ, PATZ1, PAX6, PAXBP1, PBRM1, PCNX3, PCSK9, PCYT1A, PDCD10, PDCL3, PDIA5, PDLIM1, PDLIM5, PDLIM7, PDS5A, PDS5B, PDXK, PDZD8, PEA15, PEDS1-UBE2V1, PES1, PET100, PFDN6, PFKFB2, PGM2L1, PHAX, PHC3, PHF10, PHF12, PHKB, PIBF1, PIGS, PIMREG, PIP4P1, PIR, PJA1, PKM, PLBD2, PLCB1, PLCB3, PLD3, PLEKHG5, PLPBP, PLRG1, PLS1, PMPCA, PNKP, PNMA8A, PNN, PNO1, PNP, POLA2, POLE, POLE2, POLE3, POLE4, POLR2A, POMK, PPCS, PPID, PPIF, PPIG, PPM1H, PPP1R13L, PPP1R3D, PPP2CA, PPP2CB, PPP2R1A, PPP2R1B, PPP2R5A, PPP5C, PPP6R3, PRDM11, PREPL, PRIM1, PRKAR1A, PRKD3, PRKRIP1, PRMT3, PRMT7, PRP4K, PRPF18, PRPF40A, PRPSAP1, PRRC1, PSMC1, PSMC3, PSMG2, PSPC1, PTBP1, PTGES2, PTGES3, PTP4A1, PTPN1, PTPN18, PTPN9, PTPRJ, PTRH2, PTTG1, PUF60, PUM1, RAB12, RAB2A, RAB39A, RAB3GAP2, RAB5C, RAB7A, RACGAP1, RAD17, RAD21, RAD23A, RAD50, RALA, RALGAPB, RALGPS2, RANBP6, RAP1A, RAP2C, RAPH1, RASAL2, RAVER1, RBM15, RBM17, RBM25, RBM39, RBM7, RBP2, RBX1, RCC1, RCCD1, RDX, RECQL, REEP4, RETSAT, REXO2, RFC1, RFLNB, RGPD8, RHOD, RHOT2, RHOU, RILPL2, RIOX2, RNF149, RNF181, RNF187, RNF20, RNF34, RNGTT, RNPEP, RPA1, RPA2, RPA3, RPL13, RPL19, RPL38, RPRD1A, RPS21, RPS23, RPS24, RPS27A, RPS28, RPS7, RPUSD4, RRAGD, RRM2, RSBN1, RSF1, RTCA, RTF2, RTN1, RUFY1, RWDD1, RWDD4, S100A13, S100A2, S100A4, S100A6, SAAL1, SACK1H, SAE1, SAFB, SAFB2, SAP30BP, SAPCD2, SART1, SASH1, SBDS, SBNO1, SCAF8, SCYL2, SDAD1, SDCBP, SDHAF3, SERBP1, SERF2, SET, SGO1, SH3BP1, SH3BP4, SH3GL1, SH3KBP1, SKA3, SKIC2, SKIC8, SLC17A5, SLC19A1, SLC23A2, SLC25A19, SLC26A2, SLC39A14, SLC4A1AP, SLC60A2, SLC7A5, SLTM, SMARCA2, SMARCA5, SMARCB1, SMARCC1, SMG8, SMNDC1, SMPD4, SMS, SMURF2, SNAPC3, SNRNP40, SNRPD1, SNX1, SNX3, SOD3, SON, SPG21, SPINT2, SPR, SPRYD7, SRBD1, SREBF2, SREK1, SREK1IP1, SRM, SRRM2, SRRT, STAG2, STAU2, STIP1, STX17, STX3, STX7, STX8, STXBP2, STXBP3, STXBP4, SUB1, SUGT1, SUPT5H, SUPT6H, SWAP70, SYAP1, SYMPK, TAF5L, TAGLN2, TARS3, TAX1BP1, TBC1D15, TBCD, TBL1XR1, TCAF1, TDRKH, TEAD1, TEFM, TEPSIN, TERF1, TES, TFE3, TFIP11, THEM4, THOC3, THOP1, THTPA, TIA1, TIGAR, TIMM8A, TJAP1, TJP1, TK1, TLCD1, TLN1, TMA16, TMEM109, TMEM161B, TMEM214, TMEM222, TMEM41A, TMF1, TMX2, TNFRSF10B, TOM1L2, TOMM40, TOP2B, TOR1AIP1, TPI1, TPM1, TPP2, TRAF2, TRAF7, TRAPPC1, TRAPPC13, TRAPPC9, TRIM33, TRIOBP, TRMT112, TRMT1L, TRMT61B, TRPT1, TRUB1, TSN, TSPAN14, TSPAN2, TSPAN3, TSPYL1, TSSC4, TTC19, TTC21B, TTF2, TTI1, TWSG1, TXNDC9, TXNL4B, TYSND1, UAP1, UAP1L1, UBA1, UBA6, UBE2A, UBE2E1, UBE2F, UBE2G1, UBE2T, UBE2W, UBE3B, UBIAD1, UBL5, UBL7, UBR7, UBTF, UCK2, UCKL1, ULBP3, UMPS, UNC45A, UPF3B, UPRT, UQCC1, UQCC3, UQCRC1, URB2, USP1, USP14, USP33, USP36, USP47, UTP6, VANGL1, VAPB, VASN, VASP, VBP1, VCP, VPS25, VPS37A, VPS4A, VRK1, VWA3B, WBP4, WDHD1, WDR26, WDR33, WDR37, WDR55, WFS1, WRN, XAB2, XIAP, XPR1, XRN1, XRN2, YAE1, YIPF3, YIPF4, YOD1, YPEL5, YWHAZ, ZBTB34, ZC3H18, ZCCHC8, ZFYVE26, ZMYM2, ZMYM4, ZNF143, ZNF326, ZNF446, ZNF512B, ZNF629, ZNF654, ZNF669, ZNF768, ZNHIT6, ZSCAN16, ZWINT, ZYX
